Paper: PMC8688446
Source: Rummagene, which extracts columns of genes from supplementary tables. Genes are given as human symbols even where the study used another organism, and not in the table's order.

Column: 41419_2021_4464_MOESM5_ESM.docx-0-Target_genes
Caption: and ENCORI databases (Table S3), and 239 genes were identified (Fig. 5A and Table **S4**)  Table S4
Genes (40): ASTE1 C12orf75 CDC42EP4 COPS2 DENND1B EIF5A2 ESPL1 FBXO33 GABARAPL2 GFPT1 GRPEL2 KCTD12 LCLAT1 LUM METTL15 NRM PANK2 PAQR3 PICALM PPHLN1 PRPF38B PTGR2 RBBP4 RBM17 RMI1 RNPEP RSBN1L SH3YL1 SPRED1 SYAP1 TINF2 TMED7 TMEM161B UEVLD ZMYND19 ZNF189 ZNF208 ZNF586 ZNF676 ZNF708

Column: 41419_2021_4464_MOESM5_ESM.docx-0-Target_genes_1
Caption: and ENCORI databases (Table S3), and 239 genes were identified (Fig. 5A and Table **S4**)  Table S4
Genes (40): ACER3 ANKRD46 C18orf32 CAPRIN2 CMC2 CPNE8 CREG1 CSTB CTDSPL2 DAB2 DHX33 DHX40 ELOVL6 GNA12 GNPNAT1 GPX8 GRB2 KIAA1191 KLHL12 KPNA1 MAP4K5 NRAS PAH PCDHB11 PCDHB3 PHF6 PI15 PLCXD3 RHNO1 RNF144A RPL17-C18orf32 RUFY2 SGTB SLC46A3 SUMO1 TMEM248 TMX4 ULK2 USP15 UST

Column: 41419_2021_4464_MOESM5_ESM.docx-0-Target_genes_2
Caption: and ENCORI databases (Table S3), and 239 genes were identified (Fig. 5A and Table **S4**)  Table S4
Genes (40): AMFR AP3S2 ARB2A ARL4C BDP1 BLCAP CHD6 CHD8 CHM CLIC4 CTDP1 DENND3 DHX38 ENC1 FAM114A1 FGD4 FNIP1 FRMD3 FRS2 HCCS ING3 LIMD1 MAPK1 MBNL3 MEF2A MEX3A NCKAP5 NEK7 NUMB PDP2 PIGM PRRC2C RANBP9 SLC25A53 SYNCRIP USP38 VPS13C ZIC1 ZKSCAN1 ZSCAN25

Column: 41419_2021_4464_MOESM5_ESM.docx-0-Target_genes_3
Caption: and ENCORI databases (Table S3), and 239 genes were identified (Fig. 5A and Table **S4**)  Table S4
Genes (40): ADD1 AHCYL1 ARFIP1 BMAL1 CRKL DERL1 DZIP1 FNIP2 GNA13 GSPT1 HNRNPF KTN1 LPCAT1 LPP MACC1 MDM2 MED14 MRPL42 MYO5A NARS2 PAFAH1B2 PUM2 RPP14 SEC24A SLC16A4 SLFN11 SLITRK4 SMAP1 SMARCD2 SOCS4 SPTLC2 TMEM181 TMOD2 VPS4A WNK3 ZCCHC14 ZNF618 ZNF619 ZNF624 ZNF629

Column: 41419_2021_4464_MOESM5_ESM.docx-0-Target_genes_4
Caption: and ENCORI databases (Table S3), and 239 genes were identified (Fig. 5A and Table **S4**)  Table S4
Genes (40): AFF4 ANAPC16 ANKRD13C ARID4B BMPR1B CAMKK2 CDC42BPA CDK6 CSE1L CTNND1 EXPH5 FMR1 GATAD2A HELZ HIP1 JAZF1 MED13 ONECUT2 PAPPA PDGFRA PHIP PITPNB PPP2R5E QSER1 RAPGEF2 RTKN2 SDC2 SLC1A2 SLC40A1 SLC7A6 SMC2 SOAT1 STAG1 TMEM106B UBE2J1 VPS13B WWC2 ZEB1 ZFP1 ZNF138

Column: 41419_2021_4464_MOESM5_ESM.docx-0-Target_genes_5
Caption: and ENCORI databases (Table S3), and 239 genes were identified (Fig. 5A and Table **S4**)  Table S4
Genes (39): ANTXR2 ATP11B ATP2B1 ATXN1 CEP15 CHCHD7 CPSF6 CTTNBP2NL ELAVL1 EPC1 ERC1 GLI3 GTPBP10 HNRNPD HOOK3 KDM5B MYSM1 NAP1L1 NFIB NUFIP2 PGAM1 PNN PRDM2 PRKD3 PRSS36 RAPH1 RPL15 RPS6KA3 SESTD1 SH3BP2 SPEF2 TBL1XR1 TENM3 VAPA VCAN WDR41 WDR72 ZMYM2 ZNF426
